Paper: PMC3954733
Gene lists read by software from the paper's tables and supplementary files (Rummagene). Names were converted to human gene symbols, whatever the organism studied; row order is not kept.

Column: pone.0091717.pdf-1-Official_Symbol
Genes (18): ATP5MG, RBPMS, HSPD1, ANKRD17, CXXC5, TUBB, ZFHX3, ACTG2, TNRC6B, PTP4A2, NR2F2, DGAT2, FHL1, TRPS1, ACTB, CPEB2, COL3A1, EGR1

Column: pone.0091717.pdf-3-Official_Symbol
Genes (7): TOB1, BTG2, C11orf96, DNAJB1, FOS, DDX5, SOX4
